Paper: PMC10919017 (part 1 of 4)
Source: Rummagene, which extracts columns of genes from supplementary tables. Genes are given as human symbols even where the study used another organism, and not in the table's order.

Column: 40104_2024_1001_MOESM1_ESM.xlsx-HiC-Unnamed_1
Genes (1009): ABAT, ABCA5, ABCA9, ABCD4, ABHD12B, ABTB2, ACAD8, ACCS, ACOT6, ACP2, ACTN1, ACTR10, ACTR8, ACVR1B, ACVRL1, ACYP1, ADAM20, ADAMTS1, ADGRL2, ADGRL4, ADM, ADRA1D, ADSS1, AGBL2, AHSA1, AIP, AK5, AK7, AK8, AKAP5, AKAP8, AKAP8L, AKIP1, AKT1, ALDH3B1, ALDH3B2, ALDH6A1, ALKBH1, ALKBH3, ALOX15B, AMBRA1, AMN, AMPD3, AMY1A, AMY2A, ANGEL1, ANKRD13D, ANKRD33, ANKRD9, ANO1, ANO9, AP1S3, AP2A2, AP3D1, AP4S1, AP5M1, APCDD1L, APIP, APLNR, AREL1, ARF6, ARFGAP2, ARG2, ARHGAP1, ARHGEF4, ARID4A, ASCL2, ASCL3, ASIP, ASPHD1, ASPM, ATF1, ATG13, ATG14, ATG2A, ATL1, ATP12A, ATP2B2, ATP5MJ, ATP6V1D, ATP6V1G3, ATXN3, AXIN2, AXL, B4GALNT4, BAAT, BAG5, BAHD1, BARHL1, BARHL2, BARX1, BATF, BAZ1A, BBOF1, BCR, BEND5, BEST1, BET1L, BMAL1, BMF, BMP4, BRAT1, BRDT, BRF1, BRINP3, BRMS1L, BTBD10, BTBD18, BTBD6, BTBD7, BTBD8, BUB1B, C11orf16, C11orf24, C11orf58, C11orf96, C15orf62, C1GALT1, C1orf146, C1orf53, C3, C5AR1, CABP2, CABP4, CACNA1D, CACNA2D2, CACNA2D3, CADPS, CALCA, CALM1, CAPN3, CAPRIN1, CARD19, CARD8, CARHSP1, CARNS1, CARS1, CAT, CCDC175, CCDC177, CCDC198, CCDC32, CCDC34, CCDC66, CCDC85C, CCDC86, CCDC88B, CCDC9, CCDC9B, CCND1, CCNK, CD151, CD3D, CD3E, CD44, CD5, CD59, CD6, CD81, CD82, CDAN1, CDC37, CDC42BPB, CDC42SE2, CDC7, CDCA4, CDHR5, CDK2AP2, CDKL1, CDKN1C, CDKN3, CELF1, CEND1, CEP15, CEP170B, CFAP144, CFAP57, CFAP77, CFL2, CGRRF1, CHAC1, CHDH, CHGA, CHID1, CHKA, CHL1, CHP1, CHRM4, CHST1, CHURC1, CINP, CIPC, CKAP5, CKB, CKLF, CLBA1, CLCF1, CLCN4, CLEC14A, CLMN, CLP1, CMTM3, CNIH1, CNOT12, CNTF, CNTN3, CNTN4, CNTN6, COA8, COCH, COG1, COIL, COL11A1, COL1A1, COL24A1, COL28A1, COMMD9, COPB1, COQ6, CORO1B, COX16, COX7C, CPSF2, CPSF4L, CPSF7, CPT1A, CRACR2A, CRAMP1, CRB1, CRBN, CREB3L1, CRLF2, CRPPA, CRY2, CRYBA4, CRYBB1, CSRP2, CSRP3, CSTF3, CSTPP1, CTNND1, CTR9, CTRC, CTSD, CYB561A3, CYB5R2, CYP2R1, CYP46A1, CYP4F11, DAAM1, DAGLA, DCAF15, DCAF4L2, DCAF5, DCP1A, DDB1, DDB2, DDHD1, DDX24, DDX31, DEAF1, DEDD, DEGS2, DENND2B, DENND5A, DEPDC7, DGKZ, DGLUCY, DHCR7, DHRS7, DHX34, DICER1, DIO2, DIO3, DISP2, DKK3, DLG5, DLGAP5, DLL4, DLST, DMAC2L, DMRT2, DMRTA2, DMRTB1, DNAAF2, DNAH3, DNAJB1, DNAJC17, DNAL1, DOCK3, DPF3, DPYD, DRD4, DTD2, DTX4, DUSP6, DUSP8, DYNC1H1, E2F8, EAPP, EBNA1BP2, EEF1G, EEIG2, EFCC1, EFHD2, EGFLAM, EGLN3, EHF, EIF2AK4, EIF2B2, EIF2S1, EIF5, ELAPOR2, ELAVL4, ELF5, ELOVL7, ENTPD5, EOGT, EPHX3, EPS8L2, ERC2, ERG28, ERH, ERO1A, ERRFI1, ESR2, ESRRB, ESRRG, EVI5L, EXD1, EXD2, EXOC3L1, EXOC3L4, EXOC5, EXT2, F2, FADD, FADS1, FADS2, FAM161B, FAM174B, FAM177A1, FANCM, FAR1, FBLN2, FBLN5, FBXO21, FBXO3, FBXO33, FBXO34, FBXO46, FCER2, FCF1, FEN1, FERMT2, FEZF2, FGF19, FGF3, FGF4, FHAD1, FHIT, FJX1, FKBP3, FLRT1, FLVCR2, FNBP4, FNTB, FOS, FOXA1, FOXD2, FOXE3, FOXN3, FOXP2, FREY1, FRMD6, FRMD8, FTH1, FUZ, G2E3, GAL, GALNT16, GANC, GARIN2, GATD1, GCH1, GCHFR, GEMIN2, GIPC1, GIPR, GLB1L2, GLIS1, GLMN, GLRX5, GLYR1, GMFB, GNB1L, GNG2, GNPNAT1, GOLGA5, GP1BB, GPATCH2L, GPHN, GPR132, GPR135, GPR137C, GPR39, GPR4, GPX2, GRAMD1B, GRK2, GRM7, GSKIP, GSTZ1, GTF2A1, GTF2H1, HACL2, HARBI1, HAUS2, HCCS, HCN4, HDAC11, HEATR5A, HEBP2, HECTD1, HESX1, HFM1, HHIPL1, HIF1A, HIPK3, HMCN1, HMGCLL1, HPS4, HPS5, HRAS, HRH1, HS2ST1, HSD17B12, HSP90AA1, HSPA2, HTR1D, IFITM10, IFITM5, IFT43, IFTAP, IGF2, IGHMBP2, IL17RD, IL5RA, INAFM2, INCENP, INO80, INPP5J, INS, INSM2, INSYN2A, IPO7, IQCE, IQSEC1, IRF7, ISCA2, ISM2, ISX, ITPK1, ITPKA, IVD, IVNS1ABP, JAG2, JAML, JDP2, JKAMP, JMJD7, KAT7, KBTBD4, KCNJ11, KCNQ1, KCNT2, KDM2A, KLC1, KLHDC1, KLHDC2, KLHL28, KMT5B, KNL1, KNOP1, KNSTRN, KTN1, L2HGDH, L3HYPDH, L3MBTL3, LARGE2, LDHA, LDLRAD3, LEF1, LGALS3, LGMN, LGR4, LHX9, LIFR, LIMA1, LIN52, LIN7C, LMO2, LMO4, LPXN, LRFN3, LRFN5, LRP4, LRP5, LRP8, LRR1, LRRC10B, LRRC27, LRRC55, LRRC56, LRRC57, LRRC74A, LRRC9, LRRN1, LTBP2, LTO1, LYSET, LYVE1, MADD, MAFB, MAP3K12, MAP3K9, MAP4K5, MAPK1IP1L, MAPK8IP1, MARK3, MAX, MCHR2, MCOLN1, MDK, MED19, MED6, MGA, MGAT2, MIA2, MICAL2, MIDEAS, MINDY4, MIPOL1, MIS18BP1, MLH3, MNAT1, MOB2, MOB3A, MOK, MPEG1, MPZL2, MPZL3, MRPL16, MRPL21, MRPL23, MRPS16, MRPS34, MS4A4A, MTCH2, MTHFD1, MYO18B, NAA30, NADSYN1, NAP1L4, NAT10, NAV2, NCAPD3, NDUFAF1, NDUFB1, NDUFB7, NDUFS3, NDUFS8, NDUFV1, NEGR1, NEK7, NEK9, NEMF, NFKBIA, NGB, NIBAN1, NID2, NIN, NINJ1, NIT1, NKPD1, NLRP3, NOXRED1, NPC2, NPFF, NR1H3, NRDE2, NRIP2, NTNG1, NTNG2, NTSR1, NUBPL, NUCB2, NUDT14, NUDT8, NUMB, NUP160, NUP210, NUSAP1, NXPH2, ODF2L, OIP5, OLFM3, OPA3, OR8D4, OSBP, OSBPL5, OVCH1, P2RX2, P2RX3, PACSIN3, PAK6, PALS1, PAMR1, PAPLN, PARK7, PARVA, PATL1, PCNX1, PCNX4, PDC, PDE3B, PDHX, PDZRN3, PELI2, PEPD, PEX16, PGA5, PGF, PGGHG, PGLYRP2, PGM5, PHF21A, PHLDA2, PHRF1, PIAS4, PIF1, PIGH, PIGK, PIK3C2A, PITPNB, PITPNM1, PKN2, PKP3, PLA2G3, PLA2G4A, PLCB2, PLD4, PLEK2, PLEKHA7, PLEKHD1, PLEKHG3, PLEKHH1, PLPPR4, PMM2, PNN, PNPLA2, PNPLA6, POLD4, POLE, POLE2, POLR2L, POMT2, PPFIA1, PPM1A, PPP1CA, PPP1R13B, PPP1R14D, PPP1R36, PPP1R37, PPP2R3C, PPP2R5C, PPP2R5E, PPP4R3A, PPP4R4, PPP6R3, PRG4, PRKCH, PRORP, PROX2, PRPF19, PRR33, PRR5L, PRRG4, PSEN1, PSMA1, PSMA3, PSMA6, PSMC1, PSMC3, PSMC6, PSMD13, PTBP2, PTDSS2, PTGER2, PTGR2, PTGS2, PTH, PTPDC1, PTPMT1, PTPN21, PTPN5, PTPRC, PTPRG, PTPRJ, PYGL, QPCTL, QSER1, RAB15, RAB35, RAB3IL1, RAD51, RAD51B, RAD9A, RAG1, RALGAPA1, RAPSN, RASAL3, RASSF7, RBM25, RCOR1, RD3L, RDH11, RHOD, RHOV, RIC8A, RIN3, RIOX1, RMDN3, RNF141, RNF2, RNH1, RNPC3, ROGDI, RPAP1, RPLP2, RPS13, RPS29, RPS6KA5, RPS6KB2, RPS6KL1, RPUSD2, RRAS, RTF1, RTN4RL2, RTRAF, RWDD3, SAAL1, SAMD15, SAMD3, SAMD4A, SAMSN1, SAV1, SBF2, SCFD1, SCN2B, SCN3B, SCPEP1, SCT, SCUBE2, SCYL1, SDHAF2, SEC23A, SEL1L, SELENOH, SELENOK, SERPINA10, SERPING1, SETD3, SETMAR, SETX, SEZ6L, SGPP1, SIGIRR, SIPA1L1, SIRT3, SIVA1, SIX1, SIX5, SIX6, SKI, SLC10A1, SLC1A2, SLC25A22, SLC25A24, SLC25A29, SLC25A47, SLC28A3, SLC35C1, SLC38A6, SLC39A9, SLC43A3, SLC45A1, SLC5A1, SLC5A9, SLC67A1, SLC6A1, SLC6A11, SLC7A11, SLC8A3, SLIRP, SMARCA4, SMIM38, SMOC1, SMTNL1, SMYD2, SNAP23, SNAPC1, SNW1, SNX32, SNX7, SOCS4, SOS2, SOX14, SPATA6, SPINT1, SPTB, SPTLC2, SPTSSA, SPTY2D1, SRP14, SRP54, SRRD, SRSF5, SSH3, SSRP1, SSTR1, SSTR2, ST6GALNAC3, ST6GALNAC5, STARD9, STIP1, STON2, STRN3, STX3, STYX, SUCLG2, SUDS3, SUSD6, SWAP70, SYDE1, SYN2, SYNDIG1L, SYNE2, SYNE3, SYNJ2BP, SYP, SYT12, SYT7, SYT8, TAAR9, TAFA1, TAFA4, TALDO1, TAMALIN, TAMM41, TARBP2, TASOR, TBPL2, TBX10, TC2N, TCIRG1, TCP11L1, TDRD9, TEAD1, TECPR2, TESC, TESMIN, TFIP11, TGFB3, TGFBR3, TH, THUMPD1, THYN1, TIMM10, TIMM9, TIMP4, TK2, TKFC, TKTL1, TMED10, TMED8, TMEM109, TMEM132A, TMEM138, TMEM186, TMEM200B, TMEM216, TMEM229B, TMEM252, TMEM258, TMEM260, TMEM40, TMEM41B, TMEM51, TMEM52, TMEM62, TMEM63C, TMEM80, TMEM86A, TMEM87B, TMEM9B, TMPRSS12, TMT1A, TMX1, TMX2, TNFAIP2, TNFRSF19, TNFRSF9, TNNI2, TNNT3, TOGARAM1, TPCN2, TPH1, TPR, TPST2, TRABD2B, TRAF3, TRAF6, TRAPPC5, TRAPPC6A, TRHR, TRIM9, TRIP11, TRMT1L, TRMT5, TRMT61A, TRNT1, TRPM5, TRPM6, TRPT1, TSG101, TSPAN32, TSPAN4, TSSC4, TTBK2, TTC17, TTC29, TTC6, TTC9, TTF1, TTLL5, TXNDC16, UBE2L6, UBR1, UBR7, UEVLD, UNC5D, UNC93B1, USP47, UTS2, VASH1, VASP, VCF1, VCPKMT, VIPAS39, VMO1, VPS18, VPS26B, VPS35L, VPS37C, VPS51, VRTN, VSX2, VTI1B, VWCE, WARS1, WDHD1, WDR20, WDR62, WDR89, WEE1, WIZ, WNK2, WNT5A, WNT7A, XRCC3, YIF1B, YLPM1, YPEL4, YWHAH, YY2, ZBTB25, ZBTB41, ZBTB42, ZBTB7A, ZC2HC1C, ZC3H4, ZDHHC13, ZDHHC22, ZDHHC5, ZDHHC7, ZFP36L1, ZFP91, ZFYVE1, ZFYVE19, ZFYVE21, ZFYVE26, ZNF106, ZNF143, ZNF326, ZNF410, ZNF644, ZNF839, ZP1

Column: 40104_2024_1001_MOESM1_ESM.xlsx-HiC-Unnamed_2
Genes (1064): ABCA4, ABCC8, ABCD3, ABCG1, ABHD11, ABHD14A, ABHD6, ABL2, ABTB1, ACAD9, ACAN, ACBD6, ACE2, ACOT11, ACOX2, ACOX3, ACP5, ACTBL2, ACTC1, ACTL6A, ACTN4, ACY1, ADAMTS9, ADNP, ADRM1, AEN, AGFG1, AGL, AK4, AKAP6, AKNAD1, AKR1A1, ALAS1, ALDH9A1, ALG14, ALG6, ALX4, AMIGO3, AMT, ANGPTL1, ANGPTL3, ANKRD13C, ANKRD26, ANO3, ANO5, ANXA8L1, AOAH, APEH, API5, APOBEC4, AQR, ARF3, ARF4, ARHGAP11B, ARHGAP29, ARHGAP40, ARHGAP5, ARHGEF2, ARHGEF3, ARIH2, ARL14EP, ARL6IP5, ARL8B, ARMH1, ARPC4, ARPC5, ARTN, ARX, ASF1A, ASPG, ASTL, ASTN1, ATE1, ATF6B, ATG4C, ATP13A1, ATP2A3, ATP6V0B, ATPAF1, ATRIP, ATXN10, ATXN7, AVEN, AVPR2, AXDND1, B3GALT2, B4GALT2, B9D2, BAP1, BBOX1, BCAR3, BCKDHA, BCL10, BCL11B, BDNF, BEGAIN, BEST4, BHLHE40, BICD2, BICRA, BMP3, BMX, BRINP2, BRK1, BRPF1, BRSK1, BSN, BSND, BTBD19, BTF3L4, C11orf91, C14orf132, C14orf180, C19orf44, C1QTNF4, C1orf210, C1orf52, C3orf18, C8A, C8B, C8orf48, CACHD1, CACNA1E, CACNA1H, CACNG4, CACNG5, CACYBP, CADM1, CALR, CALR3, CAMK1, CAMKV, CAMSAP2, CAND2, CASP1, CAV3, CBLB, CC2D1A, CCDC17, CCDC174, CCDC18, CCDC51, CCDC71, CCDC97, CCN1, CCPG1, CCS, CCSER2, CDC14A, CDC20, CDC73, CDCP2, CDIN1, CDKN2C, CELSR3, CENPL, CENPW, CEP128, CEP290, CEP350, CER1, CERS6, CETN3, CFAP100, CFAP20DC, CFAP36, CHCHD4, CHCHD5, CHCHD6, CHERP, CHRM5, CHST13, CIMAP2, CISH, CLCC1, CLDN3, CMPK1, CNBP, CNGB3, CNN3, COA7, COL27A1, COL7A1, COLGALT1, COP1, COPG1, CPNE9, CPT2, CRELD1, CRIP1, CRIP2, CRYZ, CTBS, CTH, CTTN, CUL3, CUX1, CYB561D2, CYP26A1, CYP4A22, CZIB, DAB1, DACT1, DAG1, DALRD3, DARS1, DARS2, DBT, DCAF1, DCDC1, DDAH1, DDR2, DDX59, DENND6A, DEPDC1, DERA, DHCR24, DIO1, DIPK1A, DLK1, DMAC2, DMAP1, DMBX1, DNAAF4, DNAH1, DNAH12, DNAI3, DNAI4, DNAJB4, DNAJC12, DNAJC24, DNAJC6, DNASE1L3, DNASE2B, DNM3, DNMT1, DNTTIP2, DOCK7, DPH2, DPH5, DPH6, DPM1, DPYSL4, DR1, DRC2, DSN1, DUSP7, DYNLT4, DYNLT5, ECH1, ECHDC2, ECM2, EDEM1, EDEM3, EEFSEC, EFCAB11, EFCAB14, EFCAB7, EHD4, EHMT1, EIF2B3, EIF3G, EIF3K, EIF3M, EIF4E3, EIF4G2, EIF4H, ELMO1, ELOF1, ELOVL1, ELP4, EMC3, EML1, EML4, EML5, EPM2A, EPS15, EPS8, ERI3, ERICH3, EVI5, EVL, EVX2, EXOC2, EXOSC5, EXTL2, F3, FAAH, FAF1, FAM107A, FAM120C, FAM163A, FAM174A, FAM180B, FAM181A, FAM20B, FAM3D, FAM78B, FANCD2, FANCF, FARSA, FASLG, FBXL12, FGD3, FGF20, FGGY, FIBIN, FIRRM, FKBP11, FLNB, FLRT2, FMN1, FMO3, FMO4, FNBP1L, FNDC7, FOXD3, FOXG1, FOXP1, FRMD4B, FRRS1, FSHB, FSIP1, FTL, FUBP1, FUT8, FYB2, GADD45A, GADD45GIP1, GALC, GALNT18, GALNT7, GALR1, GAP43, GAS2, GATA2, GBP7, GCDH, GCLM, GFI1, GHRL, GJD2, GLRX2, GLRX3, GLT8D1, GLUL, GLYCTK, GMIP, GMPPB, GNAI2, GNAT1, GNB5, GNG12, GNG5, GNL3, GNPDA2, GOLGA3, GORAB, GP9, GPBP1L1, GPD2, GPR27, GPR52, GPR62, GPR65, GPR88, GPSM2, GPX1, GPX7, GREM1, GRIP2, GRM2, GSC, GTF2B, GUF1, GXYLT2, H1-10, H1-8, HDGF, HEBP2, HECTD3, HEMK1, HENMT1, HIP1, HMCES, HMGCS2, HNRNPUL1, HOOK1, HOXD10, HOXD11, HOXD12, HOXD13, HOXD3, HOXD4, HOXD8, HOXD9, HPDL, HSD17B7, HSF5, HTATIP2, HTD2, HYAL1, HYAL2, HYAL3, HYI, IARS1, IER5, IFNG, IFT122, IFT22, IFT25, IHO1, IL12RB2, IL17RC, IL17RE, IL23R, IL9, IMMP1L, IMPDH2, INSC, INSL5, INSRR, INTS3, INTS5, IP6K1, IP6K2, IPO13, IPPK, IQCF6, IRAG1, IRAK2, IRAK4, ISY1, ITGB3BP, ITIH3, ITK, ITPA, JAGN1, JAK1, JAZF1, JUN, KANK4, KATNBL1, KBTBD12, KBTBD8, KCNA4, KCNC1, KCNH5, KCNK10, KCNK13, KCNK4, KCTD6, KDM4A, KDM4C, KIAA0040, KIAA1549L, KIAA1614, KIF14, KIF18A, KIF26A, KIF2C, KIFAP3, KLF15, KLHDC8B, KLHL20, KLHL27, KLHL42, KPTN, KTI12, KYAT3, LAMA5, LAMB2, LAMC1, LAMC2, LDLRAD1, LEPR, LEPROT, LEUTX, LHFPL4, LHX4, LHX8, LMCD1, LMO1, LMOD3, LMX1A, LNPK, LONP1, LPAR2, LPAR3, LRFN1, LRIG1, LRRC39, LRRC3B, LRRC40, LRRC41, LRRC42, LRRC4C, LRRC52, LRRC8C, LRRC8D, LSM3, LSMEM2, LTK, LURAP1, LUZP2, MACIR, MAGI1, MAGOH, MAN1B1, MANF, MANSC4, MAPKAPK3, MAST2, MBD4, MBIP, MBOAT1, MCM2, MCOLN2, MCOLN3, MDGA2, MED13L, MED29, MED8, MEGF9, MEIS2, METTL13, METTL18, MGAT5B, MGLL, MGST3, MIER1, MIGA1, MITF, MKKS, MKNK1, MKRN2, MKRN2OS, MMACHC, MOB3C, MOCS3, MOGAT1, MON1A, MPL, MPPED2, MRI1, MRPL24, MRPL37, MRPL44, MRPL47, MRPS12, MRPS14, MRPS25, MRPS35, MSGN1, MSH4, MST1, MST1R, MTA1, MTF2, MTIF2, MTMR14, MTMR4, MTPN, MUC2, MUSTN1, MUTYH, MVB12A, MYBBP1A, MYBPC2, MYBPC3, MYL10, MYO5A, MYO5C, MYOC, MYOD1, MYOF, MYSM1, NANOS3, NAPA, NASP, NCF2, NCKIPSD, NDC1, NDUFAF3, NDUFB5, NEK4, NELL1, NEUROG3, NEXN, NFIA, NFIX, NFKBIB, NFXL1, NICN1, NISCH, NKX2-1, NKX2-8, NMNAT2, NOL8, NOP53, NOS1AP, NOTCH2, NOVA1, NPAS3, NPHS2, NPL, NPM1, NPRL2, NR2C2, NR4A2, NR5A2, NRDC, NRXN3, NSUN4, NT5C1B, NT5DC2, NTMT2, NUF2, NXNL1, OASL, OC90, OGG1, OGN, OLFM2, OLFML1, OLFML2B, OMA1, OMD, OR5AS1, OR5I1, OR8U1, ORC1, OSBPL9, OTOG, OTUD6A, OTX2, OXTR, P2RX1, P4HTM, PACS2, PAF1, PAK4, PALMD, PAPOLB, PAPOLG, PAPPA2, PARP3, PARS2, PARVG, PATJ, PAX6, PAX9, PAXIP1, PBRM1, PBX1, PBX3, PBX4, PCBP4, PCSK9, PDE12, PDE4B, PDE4DIP, PDGFRA, PDHB, PDZD8, PDZK1IP1, PFKFB4, PGLS, PGM1, PHEX, PHF2, PHGDH, PIGC, PIK3R3, PIN1, PLA2G4B, PLA2G4F, PLD3, PLEKHG1, PLK3, PLPP3, PLPPR1, PLXNA1, PLXNB3, PLXND1, PMEPA1, PNPLA8, PNPT1, POC1A, PODN, PODXL2, POM121C, POMGNT1, PPARG, PPFIBP2, PPM1M, PPP2R2B, PPP4R2, PPP4R3B, PRCC, PRDM11, PRDX1, PRDX6, PRICKLE2, PRIMA1, PRKAA2, PRKAB2, PRKACB, PRKAR2A, PRKCD, PRKD1, PRMT3, PRMT7, PROK2, PROKR1, PRPF38A, PRPF38B, PRR15, PRRC2C, PRRT3, PRRX1, PRTG, PRX, PSMD6, PTCH2, PTER, PTGER3, PTPRB, PTPRF, PUS1, PUS7L, PXK, PYGO1, QRICH1, QSOX1, RAB22A, RAB3B, RAB3C, RAB43, RAB7A, RABGAP1L, RABGGTB, RAD18, RAD23A, RAD54L, RAD54L2, RAF1, RAG2, RALGPS2, RASGRP1, RASL10A, RASSF1, RASSF10, RAVER2, RBM10, RBM14, RBM15B, RBM6, RBSN, RC3H1, RCN1, RDH14, RDH8, REG4, REPS2, RFT1, RFTN1, RGL1, RGPD1, RGS1, RGS13, RGS16, RGS18, RGS2, RGS21, RGS4, RGS5, RGS6, RGS8, RGSL1, RHO, RHOA, RHOJ, RIC3, RIF1, RLIG1, RNASEL, RNASET2, RND1, RNF11, RNF123, RNF17, RNF220, RO60, ROR1, RPE65, RPF1, RPL27A, RPL29, RPL32, RPL36, RPL5, RPN1, RPP14, RPS27A, RPS8, RPUSD3, RRP9, RSPO3, RTCA, RTN1, RUNX3, RUVBL1, RXRA, RXRG, RYBP, RYR3, S1PR2, SAMD4B, SARS2, SASS6, SCG5, SCIN, SCN11A, SCP2, SCYL3, SEC13, SEC14L1, SEC16B, SEC22B, SEC61A1, SELE, SELENOF, SELENOW, SELP, SEMA3B, SEMA3F, SEMA3G, SERBP1, SERGEF, SERPINC1, SETD5, SFMBT1, SGF29, SGIP1, SGK2, SH2D2A, SH3GLB1, SHANK2, SHISA5, SHISAL2A, SHQ1, SIRT1, SIRT2, SLC17A6, SLC1A7, SLC25A20, SLC25A21, SLC25A26, SLC26A6, SLC27A1, SLC30A7, SLC32A1, SLC35A3, SLC35D1, SLC35E1, SLC35F4, SLC38A3, SLC39A13, SLC41A3, SLC44A3, SLC44A5, SLC5A12, SLC6A5, SLC6A6, SLC6A8, SLC6A9, SLC71A1, SLC7A13, SLC7A6OS, SLC8A2, SLK, SLMAP, SMC1B, SMG7, SNTN, SOAT1, SP4, SPATA1, SPATA46, SPATA7, SPCS1, SPI1, SPNS2, SPON1, SPRED1, SPTBN2, SPTBN5, SRGAP3, SRSF11, SSBP3, SSX2IP, ST3GAL3, ST8SIA4, STAB1, STIL, STK32A, STK32C, STRAP, STX10, STXBP3, STXBP6, SUCO, SULF1, SULT6B1, SUMF1, SUPT5H, SVIP, SYCE2, SYCN, SYCP3, SYDE2, SYNGAP1, SYT13, SYT9, SZT2, TACR3, TACSTD2, TADA1, TADA3, TAL1, TCEANC2, TCTA, TDP1, TDRD5, TEDC1, TESK2, TEX264, TGFB1, THAP10, THBS1, THOC7, THUMPD3, TIE1, TLCD4, TM2D1, TMA7, TMCC1, TMCO1, TMED5, TMEM115, TMEM121, TMEM125, TMEM167A, TMEM179, TMEM182, TMEM43, TMEM53, TMEM59, TMEM61, TMEM69, TMF1, TMOD2, TMOD3, TNFSF4, TNIP3, TNN, TNNC1, TNR, TOE1, TOLLIP, TOR1AIP1, TOR1AIP2, TOR3A, TP53I11, TPD52L1, TPRA1, TRAIP, TRH, TRIM66, TRMT13, TRMT44, TSEN15, TSEN2, TSHR, TSLIG3B, TSPAN1, TSPAN18, TTC39A, TTC4, TTC8, TTLL8, TUB, TUSC2, TUT4, TWF1, TWF2, TXNDC12, TXNRD3, TYW3, UAP1, UAP1L1, UBA3, UBA7, UBL5, UCHL5, UCK2, UFM1, UHMK1, ULK1, UNC79, UNCX, UQCC5, UQCRC1, UQCRHL, UROC1, UROD, USH1C, USP1, USP10, USP19, USP24, USP33, USP4, UTS2B, VAMP4, VAV3, VCAM1, VGLL4, VHL, VPS13C, VPS39, VRK1, WASF3, WDR11, WDR25, WDR47, WDR6, WDR82, WLS, WNT1, WNT16, WNT3A, WT1, XPC, XPR1, YARS2, YIPF1, YJU2B, ZBTB14, ZBTB37, ZC3H11D, ZC3H14, ZDHHC21, ZFYVE9, ZMYND10, ZMYND8, ZNF541, ZNF648, ZNF770, ZNHIT6, ZSWIM5, ZXDC, ZYG11A

Column: 40104_2024_1001_MOESM1_ESM.xlsx-HiC-Unnamed_3
Genes (623): AATF, ABCA1, ABCE1, ABHD10, ABHD12, ABRAXAS1, ACTG2, ADAM32, ADAM9, ADGRA2, ADGRB3, ADHFE1, ADRB3, AFF1, AGK, AKIRIN2, AKT3, ALPK1, AMN1, ANAPC10, ANK1, ANKRA2, ANKRD10, ANKRD39, ANKRD55, ANXA13, AP1AR, AP3M2, APOA1, APOA4, APOA5, APOC3, APPBP2, ARCN1, AREG, ARFGEF1, ARHGAP24, ARHGEF28, ARHGEF7, ARID5A, ARL15, ARMC1, ARMC10, ARSK, ARX, ASB4, ASB5, ASCL2, ASH2L, ASNS, ASPH, ATAD2, ATP5MG, ATP6V1B2, AURKB, BACE1, BAG1, BAG4, BCAS3, BCHE, BHLHE22, BICD1, BOLA3, BORCS6, BRAF, BRF2, BRIP1, BTF3, BTG4, BTLA, BUD13, C1GALT1, C5orf63, C6orf62, C9orf72, CA4, CAAP1, CADM1, CARMIL1, CARS1, CARS2, CASP6, CASS4, CAST, CBLN3, CCDC127, CCDC146, CCNO, CD200, CD248, CD3D, CD3E, CD47, CD81, CDC20B, CDH18, CDKN1C, CDS1, CEP164, CEP170, CEP44, CEP78, CFAP206, CFAP61, CFI, CGA, CGGBP1, CHCT1, CHD7, CHD9, CHMP5, CHRM2, CIAO1, CIP2A, CLDN25, CLGN, CLNK, CLPTM1L, CLVS1, CNNM4, CNR1, COL14A1, COL19A1, COL28A1, COL4A1, COL4A2, COPS4, COPS5, COQ2, CREB3L2, CRH, CRNKL1, CSPP1, CSTF1, CTSD, CTXN3, CUL9, CYLD, CYP7B1, DCT, DDHD2, DDX4, DENND11, DENND5B, DEPTOR, DERL1, DGKI, DGUOK, DHRS11, DHX29, DLX5, DLX6, DMP1, DMTN, DNAJC5B, DNM1L, DOK2, DSCAML1, DSCC1, DUSP26, DUSP8, DYNC1I1, EGF, EIF2S3, EIF4EBP1, ELAVL2, ELL2, ELMOD2, ELOVL6, ENC1, ENOPH1, ENPEP, EPGN, ERAP1, EREG, ERLIN2, ESM1, ETFBKMT, EXO1, EYA1, FAM169A, FAM178B, FAM180A, FAM185A, FAM91A1, FBN2, FBXL13, FBXO32, FBXO8, FCHO2, FER1L5, FER1L6, FGD4, FGFR1, FGL2, FH, FKTN, FOXA2, FOXD1, FSD1L, FST, FXYD2, FXYD6, GAB1, GABRR1, GALNT7, GALR1, GAR1, GCNT7, GFM2, GFRA2, GGH, GGNBP2, GINS4, GLCCI1, GLRA3, GLRX, GMCL1, GMNN, GNA14, GNAQ, GOLGA7, GPAT3, GPAT4, GPBP1, GPC5, GPC6, GPM6A, GPX8, GREM2, GSAP, GTF2H1, GZF1, GZMA, GZMK, H2AZ2, HAND2, HAS2, HELQ, HEXB, HHIP, HHLA2, HJURP, HK2, HMGB2, HNMT, HNRNPD, HNRNPDL, HOATZ, HPGD, HPSE, HS3ST1, HSD17B11, HSD17B13, HSPB3, HTR1E, HTR3A, IBSP, ICA1, IDO2, IFITM10, IFT46, IFT57, IFT74, IGF2, IKBKB, IL10RA, IL15, IL31RA, IL6ST, ING1, INPP4B, INS, INSM1, INTS2, IRS2, IRX2, IRX4, ITGA2, JAML, KANSL3, KAT6A, KCNIP3, KCNQ1, KCNU1, KIZ, KLC2, KLHDC3, KLHL1, KLHL38, KLHL8, KMT2A, KYNU, LACTB2, LARP7, LDHA, LETM2, LHX1, LIN54, LINGO2, LMAN2L, LMBRD1, LPCAT1, LRIT3, LRP1B, LRRC17, LRRC19, LSM1, LZTS1, MAK16, MAML3, MAP1B, MAP1LC3C, MAP3K1, MAPK10, MBP, MC3R, MCIDAS, MCMDC2, MCUB, MEA1, MED13, MEGF10, MEPE, MGAT4D, MGST2, MIER3, MIMS2, MIOS, MOB1A, MOB3B, MOCS2, MPZL2, MPZL3, MRM1, MRPL13, MRPL2, MRPL23, MRPL36, MRPS18C, MRPS27, MRPS33, MSC, MTBP, MTFR1, MTHFD2, MTHFD2L, MTPN, MTREX, MTSS1, MYBL1, MYH15, MYO16, MYO19, NAP1L4, NAPB, NAXD, NCAPH, NCOA2, NDUFB2, NDUFB9, NDUFS4, NDUFS6, NECTIN3, NEUROG2, NIPSNAP3A, NKAIN3, NKX2-2, NKX2-4, NKX6-1, NKX6-3, NMD3, NOAZFP, NODAL, NPAS4, NPM2, NSA2, NSD3, NT5E, NTAQ1, NUDT9, NXPH2, OPN3, ORC3, OSBPL5, OTOL1, OTUD4, PAFAH1B2, PAX1, PBDC1, PCMTD1, PCSK1, PCSK7, PCYT1B, PDE7A, PDK3, PDK4, PDLIM5, PHLDA2, PHLDB2, PIGM, PIGW, PITX2, PKP2, PLA2G12A, PLAA, PLAC8L1, PLAT, PLCXD2, PLD5, PLEKHA2, PLPBP, PLPP1, PLPP5, PM20D2, PNRC1, POLA1, POLB, PON1, PPDPFL, PPM1D, PPM1K, PPP1R42, PPP2R5D, PRR33, PRRC1, PSAT1, PSD3, PTCD2, PTK7, PTN, PTPN12, PTPN13, PTPN5, PTPRJ, PYGB, RAB11FIP1, RAB20, RAB2A, RAB33B, RAD23B, RALGAPA2, RARS2, RBL2, RBM7, RESF1, REXO2, RFESD, RGS7, RHOBTB3, RIN2, RIPOR2, RNF122, RNF139, RNF150, RNF214, RNFT1, RNGTT, ROBO1, RPA3, RPS6KB1, RRH, RRP36, RRS1, RSBN1L, RTF2, SACK1A, SALL1, SAP30, SCD5, SCGN, SCN2B, SCN4B, SCOC, SCRG1, SDCCAG8, SDHA, SDHAF3, SEC31A, SETD7, SETD9, SFRP1, SGK3, SH2D1B, SI, SIDT2, SIK3, SINHCAF, SKIC3, SLC12A2, SLC13A4, SLC18A1, SLC24A3, SLC25A13, SLC2A9, SLC35A1, SLC38A9, SLC44A1, SLC4A5, SLC67A1, SLC6A18, SLC6A19, SMARCA5, SMIM8, SNAI2, SNRNP200, SNTB1, SNTG1, SNX14, SNX18, SNX20, SPACA1, SPARCL1, SPATA4, SPCS3, SPMIP3, SPOPL, SPTSSB, SPTY2D1, SRF, SSBP1, SSTR4, ST18, STAMBP, STAR, STMP1, SYNCRIP, SYT10, SYT8, TAC1, TACC1, TACR1, TAGLN, TAGLN3, TAL2, TATDN1, TBC1D31, TBC1D9, TBX18, TBX2, TBX4, TCF24, TCIM, TDP2, TEK, TERT, TET3, TFAP2C, TH, THAP6, THBD, THSD7B, TIFA, TLE4, TM2D2, TMEM127, TMEM150C, TMEM171, TMEM174, TMEM178B, TMEM38B, TMEM60, TMEM65, TMEM86A, TMPRSS13, TMPRSS4, TMPRSS5, TMPRSS7, TNNI2, TNNT3, TNPO1, TOX3, TRAM1L1, TRAT1, TRIM55, TRPA1, TRPM5, TSG101, TSPAN32, TSSC4, TTI2, TTPA, TUBD1, TUSC1, UBE4A, UEVLD, UMAD1, UNC5D, USP28, USP38, USP6, UTP15, VCPIP1, VDAC3, VEGFC, WDFY3, WDR1, WDR17, WDR64, WEE2, XKR9, XPO7, XRN2, YARS2, YTHDF3, ZBBX, ZBTB18, ZBTB32, ZFX, ZGRF1, ZHX2, ZMAT4, ZNF236, ZNF292, ZNF366, ZNF462, ZNF518B, ZNF654, ZNF703, ZNF830, ZNHIT3, ZPR1, ZW10

Column: 40104_2024_1001_MOESM1_ESM.xlsx-HiC-Unnamed_4
Genes (465): A2M, A2ML1, ACOT9, ADAM17, ADGRB1, ADORA3, AFG1L, AFG2B, AICDA, AIMP1, AK4, AK9, ALG6, ALKBH4, AMD1, AMPD1, ANKFY1, ANOS1, AP4B1, APOO, AQP3, ARC, ARID3C, ARMC2, ASAP2, ATG4C, ATP2A3, ATP5PB, ATP6V1C2, AVPR1B, BCAS2, BCL2L15, BEND3, BEND5, BFSP2, BIRC6, BLOC1S6, BMP2, C1QBP, C1orf116, C1orf74, C6orf132, CACHD1, CALHM1, CALHM2, CALHM3, CAMK1G, CAMKK1, CAPZA1, CASR, CCDC141, CCK, CCL19, CCNH, CCR2, CCR4, CCR5, CCR8, CCR9, CCT4, CD164, CD24, CD34, CD55, CD86, CDC40, CDC42EP3, CDCP1, CDH2, CDK19, CDV3, CELSR1, CEP152, CEP57L1, CERK, CERKL, CIMIP3, CIMIP5, CLASP2, CLEC3B, CLIP2, CMPK1, CNKSR2, CNTFR, COL17A1, COL22A1, COL25A1, COL26A1, COPS2, COX7C, CPSF3, CR1, CR2, CRTAP, CSDE1, CSTB, CTNNB1, CTSE, CTXN2, CUX1, CWC22, CX3CR1, CXCL14, CYB5D2, CYP1B1, CYP2U1, CYP4A22, DCAF12L2, DCLRE1B, DCTN3, DDO, DDX20, DENND2C, DEPDC1, DERL2, DHX33, DKK2, DMRTA2, DMXL2, DNAI4, DNAJB6, DNAJC10, DNAJC25, DNAJC6, DSC1, DTD1, DTWD1, DTX2, DUT, DYNC2I1, DYNLT5, DYRK3, E2F6, ECPAS, EDIL3, EEF1D, EFCAB14, EFCAB7, EIF1B, EIF2AK2, EIF2D, EIF4H, ELAVL4, ELK4, EMB, ENHO, ESYT2, ETNPPL, EXOSC7, FAM135B, FAM161A, FAM219A, FAM227B, FBXL2, FERMT1, FGF10, FGF7, FIG4, FKBP4, FKBP7, FOXD2, FOXD3, FOXE3, FOXJ3, FOXM1, FOXO3, FYCO1, FYN, G0S2, GADD45A, GALK2, GALT, GFUS, GIMD1, GLB1, GNG10, GNG12, GPATCH11, GPIHBP1, GPR6, GRAMD4, GREB1, GRHL1, GTF2I, GTF2IRD1, GTF3C6, GUCA1A, GUCA1B, HADH, HAO1, HCN1, HEATR5B, HIPK1, HPCAL1, HPGDS, HSD3B7, HSDL2, HSPB1, IAH1, IFNW1, IFT22, IKBKE, IL10, IL11RA, IL12RB2, IL23R, IL9, INIP, INKA2, INSL5, IRF6, ISL1, ITFG2, ITGA1, ITGA4, ITGB1BP1, ITGB3BP, ITPRID2, JAK1, KCND3, KHDRBS3, KIAA1143, KIAA1958, KIF15, KIF24, KLF11, KLHL34, LAMB3, LARS2, LAT2, LECT2, LEF1, LIMD1, LPAR1, LRIG2, LRRN4, LRWD1, LTBP1, LY6E, LYPD2, LZTFL1, M6PR, MACROH2A1, MAFA, MAGI3, MAN1A2, MAPKAPK2, MBTPS2, METTL24, MFAP5, MIER1, MIS12, MOBP, MOV10, MRPS30, MTRES1, MUSK, MYBBP1A, MYEF2, MYL10, MYORG, NANOG, NANP, NAPRT, NCAPG2, NEURL1, NEUROD1, NEUROG1, NMRK2, NOL10, NOL6, NPNT, NPR1, NR2E1, NRAS, NUCKS1, NUDT2, OLFML3, ORAI3, OSBPL6, OSTC, OSTM1, P2RX1, PAPSS1, PARP11, PARP8, PDCD11, PDE1A, PDE4B, PDIA6, PDSS2, PDZK1IP1, PELO, PFKFB2, PGM1, PHC1, PHEX, PHTF1, PIGR, PJVK, PLCB1, PLCB4, PLEKHA3, PLXNA2, PM20D1, POLR2J, PPIL6, PPM1J, PPP1R1C, PRDX4, PRKRIP1, PRMT1, PTBP3, PTCHD1, PTGR1, PTPN22, PTPRN2, PUDP, PYCR3, RAB29, RAB7B, RAP1A, RASA1, RASA4B, RASGRP3, RASSF5, RAVER2, RBM45, RCC1L, REV3L, RFC2, RHEX, RHNO1, RHOC, RHPN1, RIMKLB, RMDN2, ROCK2, ROR1, RPE65, RPF2, RPL34, RPP25L, RPSA2, RRM2, RSBN1, RUMY1, SACM1L, SAT1, SEC23B, SEC24B, SEC63, SECISBP2L, SEMA6D, SERBP1, SESN1, SESTD1, SGIP1, SH2B1, SH3PXD2A, SHC4, SHOC1, SIGMAR1, SIKE1, SLC12A1, SLC16A1, SLC16A10, SLC22A16, SLC24A5, SLC25A38, SLC25A48, SLC26A9, SLC2A14, SLC30A4, SLC35D1, SLC41A1, SLC45A3, SLC5A9, SLC60A1, SLC60A2, SLC66A3, SLC6A20, SMAD5, SMARCAD1, SMC2, SMPX, SMS, SNRPD1, SNX3, SNX30, SOBP, SPATA6, SPMIP6, SPNS2, SPNS3, SPOCK1, SQOR, SRGAP2, SRRM3, SSC4D, ST7L, STIL, STN1, STRN, STS, SUSD1, SUSD5, SYT6, TAF1B, TAFA3, TAL1, TBC1D22A, TBCK, TEAD4, TGM4, TIGD5, TMC2, TMEM108, TMEM158, TMEM215, TMEM42, TMPPE, TMX4, TOP1MT, TOPBP1, TOPORS, TRABD2B, TRAF3IP2, TRAF3IP3, TRAK1, TRIM33, TRPC7, TSLIG3A, TSNARE1, TSPAN9, TTC27, TTN, TULP3, TXN, UBAP1, UBAP2, UBE2E3, UBE2G1, UBE2R2, UBE3C, UBP1, UGCG, ULK4, UPK3B, UPK3BL1, VIPR2, VIT, WASF1, WDR77, WLS, WNT2B, XCR1, YIPF4, YOD1, YWHAG, YWHAQ, ZBTB24, ZC3H3, ZDHHC3, ZZEF1

Column: 40104_2024_1001_MOESM1_ESM.xlsx-HiC-Unnamed_5
Genes (118): AARS1, ACD, AFF4, AGRP, AMFR, ARHGAP26, ARL2BP, ATP6V0D1, B3GNT9, BBS2, BCAR1, BICC1, CALB2, CALCRL, CARMIL2, CBFB, CCL17, CCNI2, CCSER2, CENPT, CFDP1, CLEC18B, CMTR2, CNOT1, COG4, CTCF, CTRB1, CTRL, CX3CL1, DNAAF1, E2F4, EDC4, ELMO3, EXOC3L1, EXOSC6, FA2H, FAM171B, FBXL8, FCSK, FGF1, FHOD1, GDF9, GLG1, GNAO1, GNPDA1, GOT2, GRID1, HSD11B2, HSDL1, HSF4, HSPA4, HYDIN, IL13, IL34, IL4, IL5, IRF1, ITGAV, KCTD19, KIF3A, LCAT, LDHD, LEAP2, MATCAP1, MBTPS1, MLKL, MT3, MT4, MTSS2, NDFIP1, NECAB2, NRN1L, NUDT21, NUP93, NUTF2, OGFOD1, OSGIN1, PDLIM4, PDPR, PHAF1, PHYHIPL, PLEKHG4, PLLP, PNP, PSKH1, RAD50, RANBP10, RFWD3, RIPK3, RIPOR1, RNF14, SEPTIN8, SETD6, SF3B3, SHROOM1, SLC12A3, SLC22A4, SLC22A5, SLC38A7, SLC38A8, SLC9A5, SOWAHA, SPRY4, ST3GAL2, THAP11, TMEM170A, TMEM208, TPPP3, TRADD, TSNAXIP1, UQCRQ, VAC14, WDR59, ZC3H15, ZCCHC10, ZDHHC1, ZNF804A, ZNRF1
